Paper: PMC4149381
Source: Rummagene, which extracts columns of genes from supplementary tables. Genes are given as human symbols even where the study used another organism, and not in the table's order.

Column: jcnsd-6-2014-069.nxml--GENE_SYMBOL
Caption: set of 353 human C9orf72 hexanucleotide repeat RNA-binding proteins from two proteome datasets (Supplementary **Table 1**)  The set of 65 C9orf72 hexanucleoride repeat RNA-binding proteins with RRM motifsALYREFCIRBPCPSF6CPSF7DAZAP1EIF3BEIF3GEIF4BEIF4HEWSR1FUSG3BP1G3BP2GRSF1HNRNPA0HNRNPA1HNRNPA2B1HNRNPA3HNRNPABHNRNPCHNRNPDHNRNPFHNRNPH1HNRNPH2HNRNPH3HNRNPLHNRNPMHNRNPRHNRPDLIGF2BP1MATR3NCLNELFENONOPABPC1PABPC4POLDIP3PSPC1RAVER1RBM10RBM14RBM17RBM22RBM3RBM39RBM8aRBMXSAFBSCAF4SFPQSFRS6SLIRPSRSF1SRSF10SRSF2SRSF3SRSF5SRSF7SRSF9SSBSYNCRIPTAF15U2AF1U2AF2
Genes (63): SRSF3, EIF3G, FUS, U2AF1, MATR3, G3BP1, HNRNPH2, CIRBP, RBM17, HNRNPR, RBM10, SRSF2, G3BP2, EIF3B, PABPC1, HNRNPH1, HNRNPA2B1, SLIRP, EIF4B, POLDIP3, U2AF2, SFPQ, HNRNPF, HNRNPA1, PABPC4, TAF15, ALYREF, SYNCRIP, RAVER1, IGF2BP1, GRSF1, HNRNPH3, SRSF10, SRSF6, SRSF5, SRSF7, SAFB, NONO, HNRNPD, EIF4H, RBM39, HNRNPC, DAZAP1, SSB, PSPC1, HNRNPAB, SRSF1, HNRNPM, RBM22, CPSF6, HNRNPA0, SRSF9, HNRNPDL, HNRNPA3, NUCLEOLIN, EWSR1, SCAF4, RBM14, NELFE, CPSF7, RBM3, HNRNPL, RBMX
